Paper: PMC6176871 (part 1 of 6)
Gene lists read by software from the paper's tables and supplementary files (Rummagene). Names were converted to human gene symbols, whatever the organism studied; row order is not kept.

Column: mmc2.xlsx-S1-Unnamed_0
Caption: contractile genes and showed dissimilar transcriptional profiles and ontology enrichment (Figures S1C and S1E; **Table S2**)  Table S2. Cluster Marker Genes in Health, C1 Data, Related to Figure 1
Genes (1566): A2M, AAK1, AAMP, AARS1, AARS2, ABCA10, ABCA6, ABCA8, ABCB10, ABHD12B, ABI2, ABI3BP, ABLIM3, ABRAXAS1, ACADSB, ACAP2, ACAP3, ACBD4, ACOT4, ACSF2, ACSL1, ACVRL1, ACYP2, ADAM10, ADAMDEC1, ADAMTS10, ADAMTS5, ADAMTSL3, ADAP1, ADCK2, ADCY7, ADGRA2, ADGRE1, ADGRL2, ADH1A, ADH1B, ADORA1, AFG3L2, AGL, AGPAT3, AGRN, AGTRAP, AHNAK, AK9, AKIRIN2, ALDH16A1, ALDH2, ALDH3A2, ALG9, ALKBH7, ALPK1, AMOT, AMT, AMY2B, ANAPC5, ANKAR, ANKRD26, ANKRD29, ANKRD37, ANKRD46, ANP32B, ANXA11, ANXA6, AP3D1, APBA3, APBB1IP, APIP, APOBEC3C, APOE, APPBP2, APPL1, APPL2, AQR, ARFRP1, ARHGAP15, ARHGAP24, ARHGEF1, ARHGEF25, ARHGEF6, ARHGEF9, ARID1A, ARID1B, ARID5B, ARL14EP, ARL2, ARL4C, ARMC10, ARMC6, ARMH4, ARNT, ARPC1A, ARPC3, ARPC5, ARRDC1, ASNS, ASPH, ASPN, ATG4C, ATG5, ATN1, ATOX1, ATP11C, ATP1B3, ATP2A3, ATP5F1A, ATP5ME, ATP5PB, ATP5PO, ATP6AP2, ATP6V1B2, ATP7A, ATP8B2, ATPSCKMT, ATR, ATRAID, ATRN, AUP1, AUTS2, B4GALNT4, B4GALT1, BACE1, BAD, BAG2, BAG6, BAP1, BBS12, BBS2, BCAR3, BCAS3, BEX4, BFAR, BHLHE22, BIN1, BIVM, BLCAP, BLOC1S1, BLTP3A, BMI1, BMP1, BMPER, BMPR2, BOLA1, BRAT1, BRD10, BRD4, BST1, BTBD10, BTF3L4, BTG1, BTN3A2, BTN3A3, C14orf132, C15orf61, C17orf58, C19orf44, C1R, C1S, C1orf122, C1orf162, C2, C3, C4B, C6orf89, C7, C9orf72, CA12, CA5B, CADM1, CADPS, CALM2, CAMLG, CANT1, CAPS, CAPS2, CAPZA1, CAPZB, CARD6, CARF, CARMIL1, CASD1, CASP7, CASP8, CAT, CAVIN3, CC2D1A, CCAR2, CCDC124, CCDC138, CCDC14, CCDC30, CCDC69, CCDC8, CCDC80, CCDC88B, CCL11, CCL13, CCL5, CCL8, CCNG1, CCNL2, CCNQ, CCP110, CCPG1, CCT6B, CD47, CD63, CD81, CDADC1, CDAN1, CDC26, CDCA5, CDHR3, CDKL5, CDKN2C, CENPF, CEP126, CEP20, CEP44, CERT1, CFAP298, CFAP36, CFAP91, CFAP97, CFD, CFH, CHAMP1, CHEK1, CHFR, CHI3L2, CHIC1, CHPT1, CHST7, CHURC1, CIAO2B, CIBAR1, CILP, CIPC, CIRSR, CKAP4, CKAP5, CLASP1, CLASP2, CLBA1, CLDN12, CLEC14A, CLEC3B, CLINT1, CLN6, CLNS1A, CMTR1, CNEP1R1, CNN2, CNOT10, CNOT11, CNP, CNPPD1, CNPY4, CNST, CNTN1, COA3, COASY, COIL, COL13A1, COL14A1, COL15A1, COL18A1, COL1A1, COL1A2, COL3A1, COL5A2, COL6A5, COMMD3, COMMD4, COMMD9, COMT, COPS6, COQ5, COTL1, COX15, COX19, COX7B, COX7C, COX8A, CP, CPLANE1, CPNE3, CREB3L1, CREG1, CRLF3, CRLS1, CSMD3, CSNK2A1, CSNK2B, CSRNP3, CST3, CSTF1, CTR9, CTSC, CUL2, CUX1, CXCL1, CXCL12, CXCL3, CXCL6, CXXC1, CYB561, CYBA, CYFIP1, CYP20A1, CYP2R1, CYP4F12, CYP4V2, CYS1, DAB2, DAD1, DARS2, DBT, DCAF5, DCAF6, DCAF7, DCBLD1, DCHS1, DCN, DDOST, DDR2, DDX17, DDX41, DDX56, DDX59, DECR1, DEK, DENND1B, DENND2D, DENR, DESI2, DGCR6L, DGKH, DHPS, DHX29, DICER1, DIP2A, DIP2C, DKK3, DLG4, DMWD, DMXL2, DNAJB12, DNAJC3, DNAJC4, DNAJC5, DNASE1, DNM1L, DNMT1, DNPEP, DOCK7, DORIP1, DPCD, DPH5, DPM3, DPP7, DPT, DPYSL2, DPYSL3, DRAM1, DRAM2, DROSHA, DSCAML1, DST, DTD2, DTNBP1, DTYMK, DUSP6, DVL1, DYNC2H1, DYNC2I2, DYNLL1, EBAG9, EBPL, ECE1, ECI2, EDEM2, EDIL3, EEA1, EEF1A1, EEIG2, EFCAB14, EFEMP1, EGFLAM, EGLN2, EIF2AK2, EIF2B3, EIF2S2, EIF3K, EIF4B, EIF4E2, EIF4EBP2, EIF4G3, EIF4H, ELF1, ELK1, ELMOD3, ELN, EMC4, ENAH, ENC1, ENG, ENOX1, ENTPD1, EPB41L5, EPHA7, EPS8, ERBB2, ERCC1, ERCC5, ERCC6, ERGIC3, ERH, ESD, ESF1, ESYT1, ETV1, ETV2, ETV7, EVA1C, EVC, EVI2A, EVI5L, EXOC1, EXT1, EYA3, F8, FAAP20, FABP4, FABP5, FAM135A, FAM156B, FAM217B, FAM234A, FAM32A, FAM78B, FAN1, FANCA, FBLN1, FBLN2, FBLN5, FBXL18, FBXL20, FBXO38, FBXO42, FBXO7, FBXW5, FCF1, FCGRT, FECH, FGF13, FGFR2, FGFR4, FHIP1B, FHIP2B, FIGNL1, FKBP10, FKBP1A, FKBP2, FKTN, FLT1, FLYWCH1, FLYWCH2, FN1, FN3KRP, FNIP2, FRG1, FRMD3, FTCDNL1, FTO, FTSJ3, FUNDC1, FUNDC2, FXN, FXYD6, GAB1, GABBR1, GALK1, GALNT1, GALNT12, GALNT17, GANAB, GAR1, GAS2L3, GAS7, GASK1B, GBE1, GDAP2, GFM1, GFRA1, GGH, GHITM, GIT2, GLI3, GLIPR1L2, GLRX3, GLT8D1, GLTP, GM2A, GNAI2, GNB4, GNE, GNG11, GNL2, GOLGA1, GOLM2, GORAB, GORASP2, GP5, GPATCH8, GPC6, GPM6B, GPNMB, GPR153, GPR180, GPR63, GPX3, GRPEL2, GSE1, GSK3B, GSN, GSTA4, GSTM3, GSTO1, GTF2IRD2, GTF2IRD2B, GTF3C2, GTF3C5, GTPBP2, GTPBP4, GUCY1A1, GXYLT1, GZF1, H1-10, H4C15, HAAO, HACL1, HACL2, HAPLN1, HAPLN3, HAUS1, HAUS5, HCFC1, HDAC4, HDAC7, HDDC2, HDGF, HDHD3, HDLBP, HEATR6, HECTD2, HECTD4, HELQ, HELZ2, HFE, HIC1, HIGD2A, HIPK3, HLA-B, HLA-C, HLA-DPA1, HLA-DRA, HMGCLL1, HNRNPD, HNRNPDL, HNRNPF, HNRNPR, HOXA11, HOXA2, HOXD11, HPRT1, HS6ST2, HSBP1L1, HSD11B1, HSPA1L, HTRA3, HUS1, HUWE1, HYOU1, ICMT, IDE, IDH3B, IFI27L2, IFI44, IFITM1, IFITM2, IFITM3, IFNLR1, IFT57, IFT74, IGDCC4, IGF1, IGF1R, IGFBP4, IGFBP6, IGFBP7, IK, IL10RB, IL15RA, IL17RB, IL18BP, IL1R1, IL6ST, IMPDH1, INAFM1, INCA1, INIP, INTS1, INTU, IQCE, IQSEC1, IQSEC2, IRGQ, ISL2, ITGB5, ITGB8, ITIH5, ITM2B, ITM2C, ITPK1, ITPR3, JADE1, JADE2, JCHAIN, JDP2, JRKL, JUN, KANK2, KAT8, KCTD12, KCTD3, KDM4B, KDM5C, KHDC4, KHSRP, KIAA0825, KIAA1549, KIAA1755, KIF1B, KIF21A, KIF22, KIF27, KIF3A, KITLG, KLF8, KLHDC2, KLHL35, KMT2A, KMT2B, KNG1, KPNA6, KRIT1, KTN1, L3MBTL2, LAMA2, LAPTM4A, LAPTM4B, LARP6, LAS1L, LBHD1, LEO1, LETM2, LGALS8, LGI1, LHPP, LIMS2, LIN54, LIPA, LIPC, LIPG, LMAN1, LMAN2, LMF2, LMOD3, LOC102724594, LONP1, LOXL1, LOXL4, LPAR1, LPCAT4, LPIN2, LPIN3, LRBA, LRP11, LRP5, LRRC40, LRRC69, LRRN3, LSM12, LSM4, LSP1, LTBP2, LTBP3, LTBP4, LUC7L2, LUM, LYAR, LYRM4, MAB21L2, MAF, MAIP1, MAK16, MAN1A1, MAN2B2, MANSC1, MAP3K20, MAP3K4, MAP4, MAP4K3, MAPK1IP1L, MARCKS, MARF1, MARK3, MATN2, MBD6, MBOAT2, MCM3AP, MCM4, MCMBP, MCRS1, MDFIC, MEAK7, MED16, MED17, MED22, MED24, MED7, MED8, MEIS3, MEMO1, MESD, METTL22, METTL25B, METTL4, METTL8, MFAP4, MFN2, MFSD1, MGAT1, MIB2, MICA, MICU3, MID1, MILR1, MINDY1, MIS18A, MKRN1, MKRN2, MLLT10, MMACHC, MMP17, MMP19, MMP24OS, MMS19, MN1, MOCOS, MORN3, MORN4, MOSPD1, MPC1, MPDU1, MPHOSPH10, MPV17L, MRAS, MRC2, MRPL1, MRPL19, MRPL34, MRPL37, MRPL39, MRPL4, MRPL40, MRPL45, MRPS18C, MRPS33, MSANTD4, MSI2, MSL1, MSL2, MSN, MST1R, MTARC2, MTERF3, MTERF4, MTMR6, MTPAP, MTRFR, MYCBP2, MYD88, MYH10, MYH9, MYO1C, MYO3B, N4BP2L2, NAA35, NAB2, NACA, NAE1, NANS, NAP1L4, NARF, NAXE, NBPF11, NBPF12, NBPF20, NCAM1, NCKAP1, NCKIPSD, NCOA2, NCOA4, NDN, NDUFA13, NDUFAF3, NDUFAF4, NDUFB10, NDUFB4, NDUFB7, NDUFC2, NDUFS4, NECAB3, NEDD8, NEGR1, NELFA, NEMF, NEMP1, NEMP2, NFASC, NFATC4, NFE2L1, NFIA, NFIB, NFIC, NFRKB, NFYB, NGDN, NHERF2, NHP2, NID1, NIN, NINL, NKAPD1, NLGN2, NLK, NLN, NLRP1, NME3, NMI, NMT1, NOM1, NONO, NOP16, NOP53, NPC2, NPHP3, NPIPA1, NR2E3, NR3C1, NRP1, NRP2, NSA2, NSFL1C, NSMF, NSUN5, NT5E, NTN1, NTPCR, NUDCD1, NUDT16L1, NUDT5, NUP155, NUP160, NUP42, NUP50, NUTF2, NVL, NXF1, NXN, OAS3, OBSL1, OCLN, ODF2L, OGA, OGFOD3, OMA1, OMD, ORC2, ORC6, OSBPL11, OSGIN1, OST4, OSTM1, OTUD5, P2RX1, P2RX4, P4HTM, PAK1IP1, PAM, PAPSS1, PARG, PARK7, PARN, PARP10, PARP9, PBX2, PCBD1, PCBD2, PCDH19, PCDHB11, PCDHB16, PCSK1, PCYOX1, PDCD4, PDCD5, PDCD6, PDGFRB, PDHX, PDIA3, PFDN5, PFN2, PGD, PGGHG, PGM2, PGRMC1, PGRMC2, PHAX, PHB2, PHC3, PHF14, PHF2, PHF6, PHKB, PHLDB3, PHRF1, PIAS4, PIEZO1, PIGBOS1, PIGC, PIGK, PIGO, PIGQ, PIGU, PIGV, PIGX, PIK3IP1, PIP4K2B, PIP4P2, PISD, PKHD1L1, PLAAT4, PLAC9, PLCB3, PLEKHA1, PLEKHM3, PLEKHN1, PLPP1, PLTP, PLXDC1, PLXNB2, PMM1, PMP22, PMPCB, PNKD, PNPT1, POGLUT3, POLE4, POLI, POLL, POLM, POLR1G, POLR2H, POLR2M, POLR3G, POP1, PPCS, PPHLN1, PPIB, PPIG, PPM1F, PPM1M, PPP1CA, PPP1R11, PPP1R37, PPP1R3C, PPP1R9B, PPP2R5E, PPP3CA, PPP4R1, PPP4R2, PPP4R3B, PPWD1, PQBP1, PRDM5, PRKAB1, PRKG1, PRKX, PROS1, PROX1, PRP4K, PRPF19, PRPF3, PRPH2, PRPS1, PRR14, PRR3, PRUNE1, PSMC5, PSMD1, PSMD2, PSMD7, PSME3, PSMG3, PSPC1, PTCD2, PTCD3, PTEN, PTGDS, PTGER2, PTGFR, PTGR2, PTK7, PTN, PTPN4, PTPRD, PTPRN2, PTPRS, PTPRU, PUDP, PUF60, PURA, PUS7L, PWP2, PYCARD, PYCR2, QARS1, QPRT, QSOX1, R3HCC1L, R3HDM2, RAB13, RAB14, RAB2B, RAB3GAP2, RABL2A, RABL2B, RAD17, RAP2B, RASA3, RASSF8, RBBP4, RBFOX1, RBM10, RBM17, RBM27, RBM4B, RBMS1, RBX1, RCBTB2, RCN2, RECK, RECQL, REM1, RERE, RETREG2, RFT1, RGL1, RGMB, RHBDL3, RHOC, RHOT1, RMDN2, RMND1, RNASEH1, RNASEL, RNF121, RNF146, RNF20, RNF24, RNMT, RNPS1, ROBO1, ROR1, RORB, RPL10, RPL10A, RPL11, RPL13A, RPL14, RPL19, RPL23A, RPL24, RPL26, RPL26L1, RPL27, RPL3, RPL30, RPL34, RPL35, RPL36, RPL36AL, RPL38, RPL39, RPL41, RPL6, RPL7A, RPL7L1, RPLP0, RPLP1, RPN1, RPRD1B, RPS11, RPS12, RPS13, RPS15, RPS16, RPS18, RPS19, RPS2, RPS20, RPS23, RPS27, RPS27A, RPS29, RPS4X, RPS6, RPS8, RPSA, RPUSD1, RRAS, RRM1, RSL1D1, RSPO3, RUNX1T1, RWDD4, S100A11, S100A6, SACM1L, SAFB, SAMD11, SAMHD1, SAR1A, SART1, SASH1, SASS6, SATB1, SBDS, SCAF11, SCAMP2, SCARB2, SCARF1, SCFD2, SCN7A, SDC3, SDE2, SDF2L1, SDHC, SDR42E2, SEC23B, SEC62, SEC63, SEL1L, SEMA3B, SEMA6D, SENP8, SEPTIN11, SEPTIN6, SERINC3, SERPINB1, SERPING1, SET, SETD1A, SETDB1, SF3B2, SF3B5, SFRP1, SFSWAP, SH3BGR, SH3GLB2, SH3KBP1, SHC2, SHFL, SHPRH, SHTN1, SIAE, SIAH1, SIRT5, SKI, SLC16A3, SLC25A13, SLC25A24, SLC25A30, SLC25A6, SLC27A3, SLC29A3, SLC29A4, SLC2A10, SLC30A9, SLC35A5, SLC35B3, SLC35B4, SLC35F2, SLC38A6, SLC39A9, SLC40A1, SLC46A1, SLC50A1, SLC51A, SLC61A1, SLC9A1, SLCO1C1, SLCO2B1, SLIT2, SLITRK4, SMAD1, SMAD4, SMAD5, SMARCA5, SMARCD2, SMC5, SMG7, SMIM10, SMIM15, SMYD2, SNAPIN, SNED1, SNRPD3, SNX10, SNX18, SNX29, SNX3, SNX6, SNX7, SOCS5, SOD3, SORCS1, SP100, SP3, SPA17, SPAAR, SPATA33, SPATA7, SPATC1L, SPATS2L, SPCS2, SPEF2, SPIN2B, SPINT1, SPON1, SPOUT1, SPRTN, SPRY1, SPTBN1, SPTSSA, SRGAP1, SRI, SRP14, SRPK1, SRPRB, SRRM1, SRSF10, SRSF11, SS18L2, ST6GAL2, ST6GALNAC6, ST7L, ST8SIA1, ST8SIA4, STAG2, STARD4, STAT1, STAT2, STAT6, STEEP1, STIM1, STK4, STRADA, STRN4, STX17, STX7, STXBP3, STXBP5, STYXL1, SUCLG2, SULF1, SULT1A1, SUMF1, SUPT5H, SVEP1, SVIP, SYMPK, SYNCRIP, SYNE1, SYNJ2, SYT1, SZT2, TACC1, TAF1A, TAF5, TAF7, TAF9B, TAFA2, TARBP2, TARS2, TAX1BP3, TBC1D13, TBC1D25, TBC1D9B, TBCCD1, TBCEL, TBCK, TBK1, TBPL1, TCEAL3, TCF25, TDO2, TDP2, TDRD1, TEAD1, TEFM, TEK, TEKT3, TENM3, TEX14, TFB2M, TGFB3, THAP1, THNSL1, THNSL2, THY1, TIGAR, TIMCC, TIMM21, TIPE2, TK2, TLE2, TLR3, TLR4, TM9SF3, TMA7, TMBIM4, TMED2, TMED3, TMED8, TMEM106B, TMEM119, TMEM132C, TMEM144, TMEM14B, TMEM14C, TMEM168, TMEM176A, TMEM176B, TMEM183A, TMEM184C, TMEM185A, TMEM214, TMEM219, TMEM248, TMEM260, TMEM35B, TMEM41A, TMEM53, TMEM69, TMEM9, TMEM95, TMOD1, TMSB10, TMSB4X, TMT1A, TMX1, TNFRSF1A, TNFRSF1B, TNFSF10, TNFSF13B, TNRC18, TNRC6A, TNRC6B, TNRC6C, TNS2, TNXB, TOPBP1, TOR1AIP2, TPST1, TRAF6, TRANK1, TRAPPC11, TRAPPC2, TRIB2, TRIL, TRIM14, TRIM21, TRIM3, TRIM38, TRIOBP, TRIQK, TRMT13, TRMT61B, TRPC3, TRPC4AP, TRPM4, TRPT1, TSC2, TSC22D1, TSHZ1, TSN, TSPAN11, TSPAN15, TSPAN6, TSPYL5, TSR2, TTC14, TTC33, TUBB2B, TUBGCP2, TUT7, TVP23A, TWIST2, TXNDC16, TXNIP, TXNL4A, TYRO3, UBA52, UBAP1, UBE2G2, UBE2J1, UBE2L3, UBE2M, UBL3, UBL5, UBL7, UBOX5, UBTF, UCHL3, ULK1, ULK3, UNC5B, UNK, UPF2, UPF3A, UQCC3, UQCR11, URI1, UROS, USF2, USF3, USP39, USP46, USP5, VAMP5, VANGL2, VASH1, VAV2, VBP1, VCAM1, VEGFB, VGLL4, VIM, VMA22, VNN2, VPS11, VPS13C, VPS35, VPS36, VPS37C, VPS41, VPS4B, VPS51, VPS54, VRK2, WASF3, WASHC2A, WDR76, WDR82, WDR90, WDSUB1, WIPF1, WRAP73, WRN, WWP1, XPO1, XRCC5, XRN1, YARS1, YBX1, YIF1B, YIPF6, YPEL4, YTHDC2, ZBTB38, ZBTB44, ZC3H13, ZC3H14, ZC3H15, ZC3HAV1L, ZCCHC24, ZCCHC4, ZDBF2, ZDHHC12, ZDHHC16, ZDHHC24, ZDHHC3, ZEB2, ZFP1, ZFP3, ZFP36L2, ZFP82, ZFYVE26, ZGRF1, ZMAT1, ZMYND8, ZNF100, ZNF114, ZNF12, ZNF121, ZNF133, ZNF136, ZNF174, ZNF212, ZNF230, ZNF24, ZNF263, ZNF30, ZNF354A, ZNF358, ZNF37A, ZNF385D, ZNF395, ZNF470, ZNF471, ZNF493, ZNF503, ZNF528, ZNF561, ZNF577, ZNF583, ZNF585B, ZNF587, ZNF595, ZNF606, ZNF639, ZNF660, ZNF670, ZNF674, ZNF688, ZNF689, ZNF692, ZNF75A, ZNF777, ZNF785, ZNF8, ZNF816, ZNF84, ZNF862, ZNF91, ZNHIT1, ZNHIT3, ZRANB2, ZRANB3, ZSCAN21, ZSCAN23, ZSCAN25, ZSWIM8, ZUP1

Column: mmc2.xlsx-S1-feature_symbol
Caption: contractile genes and showed dissimilar transcriptional profiles and ontology enrichment (Figures S1C and S1E; **Table S2**)  Table S2. Cluster Marker Genes in Health, C1 Data, Related to Figure 1
Genes (1567): A2M, AAK1, AAMP, AARS1, AARS2, ABCA10, ABCA6, ABCA8, ABCB10, ABHD12B, ABI2, ABI3BP, ABLIM3, ABRAXAS1, ACADSB, ACAP2, ACAP3, ACBD4, ACOT4, ACSF2, ACSL1, ACVRL1, ACYP2, ADAM10, ADAMDEC1, ADAMTS10, ADAMTS5, ADAMTSL3, ADAP1, ADCK2, ADCY7, ADGRA2, ADGRE1, ADGRL2, ADH1A, ADH1B, ADORA1, AFG3L2, AGL, AGPAT3, AGRN, AGTRAP, AHNAK, AK9, AKIRIN2, ALDH16A1, ALDH2, ALDH3A2, ALG9, ALKBH7, ALPK1, AMOT, AMT, AMY2B, ANAPC5, ANKAR, ANKRD26, ANKRD29, ANKRD37, ANKRD46, ANP32B, ANXA11, ANXA6, AP3D1, APBA3, APBB1IP, APIP, APOBEC3C, APOE, APPBP2, APPL1, APPL2, AQR, ARFRP1, ARHGAP15, ARHGAP24, ARHGEF1, ARHGEF25, ARHGEF6, ARHGEF9, ARID1A, ARID1B, ARID5B, ARL14EP, ARL2, ARL4C, ARMC10, ARMC6, ARMH4, ARNT, ARPC1A, ARPC3, ARPC5, ARRDC1, ASNS, ASPH, ASPN, ATG4C, ATG5, ATN1, ATOX1, ATP11C, ATP1B3, ATP2A3, ATP5F1A, ATP5ME, ATP5PB, ATP5PO, ATP6AP2, ATP6V1B2, ATP7A, ATP8B2, ATPSCKMT, ATR, ATRAID, ATRN, AUP1, AUTS2, B4GALNT4, B4GALT1, BACE1, BAD, BAG2, BAG6, BAP1, BBS12, BBS2, BCAR3, BCAS3, BEX4, BFAR, BHLHE22, BIN1, BIVM, BLCAP, BLOC1S1, BLTP3A, BMI1, BMP1, BMPER, BMPR2, BOLA1, BRAT1, BRD10, BRD4, BST1, BTBD10, BTF3L4, BTG1, BTN3A2, BTN3A3, C14orf132, C15orf61, C17orf58, C19orf44, C1R, C1S, C1orf122, C1orf162, C2, C3, C4B, C6orf89, C7, C9orf72, CA12, CA5B, CADM1, CADPS, CALM2, CAMLG, CANT1, CAPS, CAPS2, CAPZA1, CAPZB, CARD6, CARF, CARMIL1, CASD1, CASP7, CASP8, CAT, CAVIN3, CC2D1A, CCAR2, CCDC124, CCDC138, CCDC14, CCDC30, CCDC69, CCDC8, CCDC80, CCDC88B, CCL11, CCL13, CCL5, CCL8, CCNG1, CCNL2, CCNQ, CCP110, CCPG1, CCT6B, CD47, CD63, CD81, CDADC1, CDAN1, CDC26, CDCA5, CDHR3, CDKL5, CDKN2C, CENPF, CEP126, CEP20, CEP44, CERT1, CFAP298, CFAP36, CFAP91, CFAP97, CFD, CFH, CHAMP1, CHEK1, CHFR, CHI3L2, CHIC1, CHPT1, CHST7, CHURC1, CIAO2B, CIBAR1, CILP, CIPC, CIRSR, CKAP4, CKAP5, CLASP1, CLASP2, CLBA1, CLDN12, CLEC14A, CLEC3B, CLINT1, CLN6, CLNS1A, CMTR1, CNEP1R1, CNN2, CNOT10, CNOT11, CNP, CNPPD1, CNPY4, CNST, CNTN1, COA3, COASY, COIL, COL13A1, COL14A1, COL15A1, COL18A1, COL1A1, COL1A2, COL3A1, COL5A2, COL6A5, COMMD3, COMMD4, COMMD9, COMT, COPS6, COQ5, COTL1, COX15, COX19, COX7B, COX7C, COX8A, CP, CPLANE1, CPNE3, CREB3L1, CREG1, CRLF3, CRLS1, CSMD3, CSNK2A1, CSNK2B, CSRNP3, CST3, CSTF1, CTR9, CTSC, CUL2, CUX1, CXCL1, CXCL12, CXCL3, CXCL6, CXXC1, CYB561, CYBA, CYFIP1, CYP20A1, CYP2R1, CYP4F12, CYP4V2, CYS1, DAB2, DAD1, DARS2, DBT, DCAF5, DCAF6, DCAF7, DCBLD1, DCHS1, DCN, DDOST, DDR2, DDX17, DDX41, DDX56, DDX59, DECR1, DEK, DENND1B, DENND2D, DENR, DESI2, DGCR6L, DGKH, DHPS, DHX29, DICER1, DIP2A, DIP2C, DKK3, DLG4, DMWD, DMXL2, DNAJB12, DNAJC3, DNAJC4, DNAJC5, DNASE1, DNM1L, DNMT1, DNPEP, DOCK7, DORIP1, DPCD, DPH5, DPM3, DPP7, DPT, DPYSL2, DPYSL3, DRAM1, DRAM2, DROSHA, DSCAML1, DST, DTD2, DTNBP1, DTYMK, DUSP6, DVL1, DYNC2H1, DYNC2I2, DYNLL1, EBAG9, EBPL, ECE1, ECI2, EDEM2, EDIL3, EEA1, EEF1A1, EEIG2, EFCAB14, EFEMP1, EGFLAM, EGLN2, EIF2AK2, EIF2B3, EIF2S2, EIF3K, EIF4B, EIF4E2, EIF4EBP2, EIF4G3, EIF4H, ELF1, ELK1, ELMOD3, ELN, EMC4, ENAH, ENC1, ENG, ENOX1, ENTPD1, EPB41L5, EPHA7, EPS8, ERBB2, ERCC1, ERCC5, ERCC6, ERGIC3, ERH, ESD, ESF1, ESYT1, ETV1, ETV2, ETV7, EVA1C, EVC, EVI2A, EVI5L, EXOC1, EXT1, EYA3, F8, F8A1, FAAP20, FABP4, FABP5, FAM135A, FAM156B, FAM217B, FAM234A, FAM32A, FAM78B, FAN1, FANCA, FBLN1, FBLN2, FBLN5, FBXL18, FBXL20, FBXO38, FBXO42, FBXO7, FBXW5, FCF1, FCGRT, FECH, FGF13, FGFR2, FGFR4, FHIP1B, FHIP2B, FIGNL1, FKBP10, FKBP1A, FKBP2, FKTN, FLT1, FLYWCH1, FLYWCH2, FN1, FN3KRP, FNIP2, FRG1, FRMD3, FTCDNL1, FTO, FTSJ3, FUNDC1, FUNDC2, FXN, FXYD6, GAB1, GABBR1, GALK1, GALNT1, GALNT12, GALNT17, GANAB, GAR1, GAS2L3, GAS7, GASK1B, GBE1, GDAP2, GFM1, GFRA1, GGH, GHITM, GIT2, GLI3, GLIPR1L2, GLRX3, GLT8D1, GLTP, GM2A, GNAI2, GNB4, GNE, GNG11, GNL2, GOLGA1, GOLM2, GORAB, GORASP2, GP5, GPATCH8, GPC6, GPM6B, GPNMB, GPR153, GPR180, GPR63, GPX3, GRPEL2, GSE1, GSK3B, GSN, GSTA4, GSTM3, GSTO1, GTF2IRD2, GTF2IRD2B, GTF3C2, GTF3C5, GTPBP2, GTPBP4, GUCY1A1, GXYLT1, GZF1, H1-10, H4C15, HAAO, HACL1, HACL2, HAPLN1, HAPLN3, HAUS1, HAUS5, HCFC1, HDAC4, HDAC7, HDDC2, HDGF, HDHD3, HDLBP, HEATR6, HECTD2, HECTD4, HELQ, HELZ2, HFE, HIC1, HIGD2A, HIPK3, HLA-B, HLA-C, HLA-DPA1, HLA-DRA, HMGCLL1, HNRNPD, HNRNPDL, HNRNPF, HNRNPR, HOMEZ, HOXA11, HOXA2, HOXD11, HPRT1, HS6ST2, HSBP1L1, HSD11B1, HSPA1L, HTRA3, HUS1, HUWE1, HYOU1, ICMT, IDE, IDH3B, IFI27L2, IFI44, IFITM1, IFITM2, IFITM3, IFNLR1, IFT57, IFT74, IGDCC4, IGF1, IGF1R, IGFBP4, IGFBP6, IGFBP7, IK, IL10RB, IL15RA, IL17RB, IL18BP, IL1R1, IL6ST, IMPDH1, INAFM1, INCA1, INIP, INTS1, INTU, IQCE, IQSEC1, IQSEC2, IRGQ, ISL2, ITGB5, ITGB8, ITIH5, ITM2B, ITM2C, ITPK1, ITPR3, JADE1, JADE2, JCHAIN, JDP2, JRKL, JUN, KANK2, KAT8, KCTD12, KCTD3, KDM4B, KDM5C, KHDC4, KHSRP, KIAA0825, KIAA1549, KIAA1755, KIF1B, KIF21A, KIF22, KIF27, KIF3A, KITLG, KLF8, KLHDC2, KLHL35, KMT2A, KMT2B, KNG1, KPNA6, KRIT1, KTN1, L3MBTL2, LAMA2, LAPTM4A, LAPTM4B, LARP6, LAS1L, LBHD1, LEO1, LETM2, LGALS8, LGI1, LHPP, LIMS2, LIN54, LIPA, LIPC, LIPG, LMAN1, LMAN2, LMF2, LMOD3, LOC102724594, LONP1, LOXL1, LOXL4, LPAR1, LPCAT4, LPIN2, LPIN3, LRBA, LRP11, LRP5, LRRC40, LRRC69, LRRN3, LSM12, LSM4, LSP1, LTBP2, LTBP3, LTBP4, LUC7L2, LUM, LYAR, LYRM4, MAB21L2, MAF, MAK16, MAN1A1, MAN2B2, MANSC1, MAP3K4, MAP4, MAP4K3, MAPK1IP1L, MARCKS, MARF1, MARK3, MATN2, MBD6, MBOAT2, MCM3AP, MCM4, MCMBP, MCRS1, MDFIC, MEAK7, MED16, MED17, MED22, MED24, MED7, MED8, MEIS3, MEMO1, MESD, METTL22, METTL25B, METTL4, METTL8, MFAP4, MFN2, MFSD1, MGAT1, MIB2, MICA, MICU3, MID1, MILR1, MINDY1, MIS18A, MKRN1, MKRN2, MLLT10, MMACHC, MMP17, MMP19, MMP24OS, MMS19, MN1, MOCOS, MORN3, MORN4, MOSPD1, MPC1, MPDU1, MPHOSPH10, MPV17L, MRAS, MRC2, MRPL1, MRPL19, MRPL34, MRPL37, MRPL39, MRPL4, MRPL40, MRPL45, MRPS18C, MRPS33, MSANTD4, MSI2, MSL1, MSL2, MSN, MST1R, MTARC2, MTERF3, MTERF4, MTMR6, MTPAP, MTRFR, MYCBP2, MYD88, MYH10, MYH9, MYO1C, MYO3B, N4BP2L2, NAA35, NAB2, NACA, NAE1, NANS, NAP1L4, NARF, NAXE, NBPF11, NBPF12, NBPF20, NCAM1, NCKAP1, NCKIPSD, NCOA2, NCOA4, NDN, NDUFA13, NDUFAF3, NDUFAF4, NDUFB10, NDUFB4, NDUFB7, NDUFC2, NDUFS4, NECAB3, NEDD8, NEGR1, NELFA, NEMF, NEMP1, NEMP2, NFASC, NFATC4, NFE2L1, NFIA, NFIB, NFIC, NFRKB, NFYB, NGDN, NHERF2, NHP2, NID1, NIN, NINL, NKAIN3, NKAPD1, NLGN2, NLK, NLN, NLRP1, NME3, NMI, NMT1, NOM1, NONO, NOP16, NOP53, NPC2, NPHP3, NPIPA1, NR2E3, NR3C1, NRP1, NRP2, NSA2, NSFL1C, NSMF, NSUN5, NT5E, NTN1, NTPCR, NUDCD1, NUDT16L1, NUDT5, NUP155, NUP160, NUP42, NUP50, NUTF2, NVL, NXF1, NXN, OAS3, OBSL1, OCLN, ODF2L, OGA, OGFOD3, OMA1, OMD, ORC2, ORC6, OSBPL11, OSGIN1, OST4, OSTM1, OTUD5, P2RX1, P2RX4, P4HTM, PAK1IP1, PAM, PAPSS1, PARG, PARK7, PARN, PARP10, PARP9, PBX2, PCBD1, PCBD2, PCDH19, PCDHB11, PCDHB16, PCSK1, PCYOX1, PDCD4, PDCD5, PDCD6, PDGFRB, PDHX, PDIA3, PFDN5, PFN2, PGD, PGGHG, PGM2, PGRMC1, PGRMC2, PHAX, PHB2, PHC3, PHF14, PHF2, PHF6, PHKB, PHLDB3, PHRF1, PIAS4, PIEZO1, PIGBOS1, PIGC, PIGK, PIGO, PIGQ, PIGU, PIGV, PIGX, PIK3IP1, PIP4K2B, PIP4P2, PISD, PKHD1L1, PLAAT4, PLAC9, PLCB3, PLEKHA1, PLEKHM3, PLEKHN1, PLPP1, PLTP, PLXDC1, PLXNB2, PMM1, PMP22, PMPCB, PNKD, PNPT1, POGLUT3, POLE4, POLI, POLL, POLM, POLR1G, POLR2H, POLR2M, POLR3G, POP1, PPCS, PPHLN1, PPIB, PPIG, PPM1F, PPM1M, PPP1CA, PPP1R11, PPP1R37, PPP1R3C, PPP1R9B, PPP2R5E, PPP3CA, PPP4R1, PPP4R2, PPP4R3B, PPWD1, PQBP1, PRDM5, PRKAB1, PRKG1, PRKX, PROS1, PROX1, PRP4K, PRPF19, PRPF3, PRPH2, PRPS1, PRR14, PRR3, PRUNE1, PSMC5, PSMD1, PSMD2, PSMD7, PSME3, PSMG3, PSPC1, PTCD2, PTCD3, PTEN, PTGDS, PTGER2, PTGFR, PTGR2, PTK7, PTN, PTPN4, PTPRD, PTPRN2, PTPRS, PTPRU, PUDP, PUF60, PURA, PUS7L, PWP2, PYCARD, PYCR2, QPRT, QSOX1, R3HCC1L, R3HDM2, RAB13, RAB14, RAB2B, RAB3GAP2, RABL2A, RABL2B, RAD17, RAP2B, RASA3, RASSF8, RBBP4, RBFOX1, RBM10, RBM17, RBM27, RBM4B, RBMS1, RBX1, RCBTB2, RCN2, RECK, RECQL, REM1, RERE, RETREG2, RFT1, RGL1, RGMB, RHBDL3, RHOC, RHOT1, RMDN2, RMND1, RNASEH1, RNASEL, RNF121, RNF146, RNF20, RNF24, RNMT, RNPS1, ROBO1, ROR1, RORB, RPL10, RPL10A, RPL11, RPL13A, RPL14, RPL19, RPL23A, RPL24, RPL26, RPL26L1, RPL27, RPL3, RPL30, RPL34, RPL35, RPL36, RPL36AL, RPL38, RPL39, RPL41, RPL6, RPL7A, RPL7L1, RPLP0, RPLP1, RPN1, RPRD1B, RPS11, RPS12, RPS13, RPS15, RPS16, RPS18, RPS19, RPS2, RPS20, RPS23, RPS27, RPS27A, RPS29, RPS4X, RPS6, RPS8, RPSA, RPSA2, RPUSD1, RRAS, RRM1, RSL1D1, RSPO3, RUNX1T1, RWDD4, S100A11, S100A6, SACM1L, SAFB, SAMD11, SAMHD1, SAR1A, SART1, SASH1, SASS6, SATB1, SBDS, SCAF11, SCAMP2, SCARB2, SCARF1, SCFD2, SCN7A, SDC3, SDE2, SDF2L1, SDHC, SDR42E2, SEC23B, SEC62, SEC63, SEL1L, SEMA3B, SEMA6D, SENP8, SEPTIN11, SEPTIN6, SERINC3, SERPINB1, SERPING1, SET, SETD1A, SETDB1, SF3B2, SF3B5, SFRP1, SFSWAP, SH3BGR, SH3GLB2, SH3KBP1, SHC2, SHFL, SHPRH, SHTN1, SIAE, SIAH1, SIRT5, SKI, SLC16A3, SLC25A13, SLC25A24, SLC25A30, SLC25A6, SLC27A3, SLC29A3, SLC29A4, SLC2A10, SLC30A9, SLC35A5, SLC35B3, SLC35B4, SLC35F2, SLC38A6, SLC39A9, SLC40A1, SLC46A1, SLC50A1, SLC51A, SLC61A1, SLC9A1, SLCO1C1, SLCO2B1, SLIT2, SLITRK4, SMAD1, SMAD4, SMAD5, SMARCA5, SMARCD2, SMC5, SMG7, SMIM10, SMIM15, SMYD2, SNAPIN, SNED1, SNRPD3, SNX10, SNX18, SNX29, SNX3, SNX6, SNX7, SOCS5, SOD3, SORCS1, SP100, SP3, SPA17, SPAAR, SPATA33, SPATA7, SPATC1L, SPATS2L, SPCS2, SPEF2, SPIN2B, SPINT1, SPON1, SPOUT1, SPRTN, SPRY1, SPTBN1, SPTSSA, SRGAP1, SRI, SRP14, SRPK1, SRPRB, SRRM1, SRSF10, SRSF11, SS18L2, ST6GAL2, ST6GALNAC6, ST7L, ST8SIA1, ST8SIA4, STAG2, STARD4, STAT1, STAT2, STAT6, STEEP1, STIM1, STK4, STRADA, STRN4, STX17, STX7, STXBP3, STXBP5, STYXL1, SUCLG2, SULF1, SULT1A1, SUMF1, SUPT5H, SVEP1, SVIP, SYMPK, SYNCRIP, SYNE1, SYNJ2, SYT1, SZT2, TACC1, TAF1A, TAF5, TAF7, TAF9B, TAFA2, TARBP2, TARS2, TAX1BP3, TBC1D13, TBC1D25, TBC1D9B, TBCCD1, TBCEL, TBCK, TBK1, TBPL1, TCEAL3, TCF25, TDO2, TDP2, TDRD1, TEAD1, TEFM, TEK, TEKT3, TENM3, TEX14, TFB2M, TGFB3, THAP1, THNSL1, THNSL2, THY1, TIGAR, TIMCC, TIMM21, TIPE2, TK2, TLE2, TLR3, TLR4, TM9SF3, TMA7, TMBIM4, TMED2, TMED3, TMED8, TMEM106B, TMEM119, TMEM132C, TMEM144, TMEM14B, TMEM14C, TMEM168, TMEM176A, TMEM176B, TMEM183A, TMEM184C, TMEM185A, TMEM214, TMEM219, TMEM248, TMEM260, TMEM35B, TMEM41A, TMEM53, TMEM69, TMEM9, TMEM95, TMOD1, TMSB10, TMSB4X, TMT1A, TMX1, TNFRSF1A, TNFRSF1B, TNFSF10, TNFSF13B, TNRC18, TNRC6A, TNRC6B, TNRC6C, TNS2, TNXB, TOPBP1, TOR1AIP2, TPST1, TRAF6, TRANK1, TRAPPC11, TRAPPC2, TRIB2, TRIL, TRIM14, TRIM21, TRIM3, TRIM38, TRIOBP, TRIQK, TRMT13, TRMT61B, TRPC3, TRPC4AP, TRPM4, TRPT1, TSC2, TSC22D1, TSHZ1, TSN, TSPAN11, TSPAN15, TSPAN6, TSPYL5, TSR2, TTC14, TTC33, TUBB2B, TUBGCP2, TUT7, TVP23A, TWIST2, TXNDC16, TXNIP, TXNL4A, TYRO3, UBA52, UBAP1, UBE2G2, UBE2J1, UBE2L3, UBE2M, UBL3, UBL5, UBL7, UBOX5, UBTF, UCHL3, ULK1, ULK3, UNC5B, UNK, UPF2, UPF3A, UQCC3, UQCR11, URI1, UROS, USF2, USF3, USP39, USP46, USP5, VAMP5, VANGL2, VASH1, VAV2, VBP1, VCAM1, VEGFB, VGLL4, VIM, VMA22, VNN2, VPS11, VPS13C, VPS35, VPS36, VPS37C, VPS41, VPS4B, VPS51, VPS54, VRK2, WASF3, WDR76, WDR82, WDR90, WDSUB1, WIPF1, WRAP73, WRN, WWP1, XPO1, XRCC5, XRN1, YARS1, YBX1, YIF1B, YIPF6, YPEL4, YTHDC2, ZBTB38, ZBTB44, ZC3H13, ZC3H14, ZC3H15, ZC3HAV1L, ZCCHC24, ZCCHC4, ZDBF2, ZDHHC12, ZDHHC16, ZDHHC24, ZDHHC3, ZEB2, ZFP1, ZFP3, ZFP36L2, ZFP82, ZFYVE26, ZGRF1, ZMAT1, ZMYND8, ZNF100, ZNF114, ZNF12, ZNF121, ZNF133, ZNF136, ZNF174, ZNF212, ZNF230, ZNF24, ZNF254, ZNF263, ZNF30, ZNF354A, ZNF358, ZNF37A, ZNF385D, ZNF395, ZNF470, ZNF471, ZNF493, ZNF503, ZNF528, ZNF561, ZNF577, ZNF583, ZNF585B, ZNF587, ZNF595, ZNF606, ZNF639, ZNF660, ZNF670, ZNF674, ZNF688, ZNF689, ZNF692, ZNF75A, ZNF777, ZNF785, ZNF8, ZNF816, ZNF84, ZNF862, ZNF91, ZNHIT1, ZNHIT3, ZRANB2, ZRANB3, ZSCAN21, ZSCAN23, ZSCAN25, ZSWIM8, ZUP1

Column: mmc4.xlsx-S2a_v_S2b_HC-Gene
Caption: See also Figures S1–S3 and Tables S1–**S4**  Table S4. Differentially Expressed Genes between S2a and S2b Sub-clusters, Related to Figure 1
Genes (295): ABCC4, ABI3BP, ACKR3, ACP5, ACTA2, ACTG1, ACTG2, ADIRF, AKAP7, AKR7A2, ALDH1A3, ALDH2, ALDOA, ANGPTL4, AP2S1, APOC1, APOD, APOE, AREG, ARPC2, ATOX1, ATP2B1, ATP5F1E, ATP5MJ, BAMBI, BAX, BBC3, BBLN, BDKRB2, BHLHE40, BMP2, BMP7, BRD2, BTG2, C1orf21, CARD16, CASP1, CCDC68, CCDC71L, CCDC80, CCN2, CCND1, CD44, CD82, CD9, CDH11, CDK2, CFD, CFH, CHLSN, CHMP2A, CLIC1, CNRIP1, COL13A1, COL3A1, COL4A1, COL4A2, COL6A3, COLEC12, COX7B, COXFA4L2, CPE, CPM, CRIP1, CSF1, CTSB, CTSC, CTSD, CTSS, CXCL12, CYBA, DACH1, DDX5, DHRS7C, DLL1, DMKN, DPT, DSTN, DYNLT1, EDF1, EDIL3, EFEMP1, EGR1, EID1, EIF4A2, ELOB, EMID1, EMP1, ENO1, EPB41L2, EPHX1, F2RL3, F3, FBN2, FGF7, FKBP1A, FN1, FOS, FOSB, FST, FTL, FXYD1, GADD45B, GADD45G, GAPDH, GAS6, GEM, GJA1, GLT8D2, GMFG, GNAI1, GNG11, GNG2, GSN, GSTO1, GUK1, HAAO, HACD4, HAS1, HERPUD1, HEXIM1, HMGB2, HMGN1, HNMT, HS3ST3B1, HSBP1, HSD17B2, HSP90B1, ID1, IER2, IFRD1, IGFBP3, IGFBP4, IGFBP5, IGFBP6, IGFBP7, IL32, IRF1, IRF8, ISG15, ITGA8, ITM2C, JUN, JUNB, KLF2, KLF4, KLF6, LAMA4, LAMA5, LBH, LEF1, LIMCH1, LMO4, LOX, LOXL1, LRP1, LSP1, LTBP1, LUM, LY6E, MAMDC2, MAP1LC3A, MATN2, MDK, MFAP4, MFGE8, MIF, MMP1, MPHOSPH6, MTUS1, MXRA8, NBL1, NCOR2, NEGR1, NFE2L2, NHERF2, NICOL1, NKD2, NPW, NPY, NQO1, NR3C1, NRG1, NUPR1, ODC1, OLFML2A, OSBPL1A, OST4, OTULINL, P2RY14, PAMR1, PAPLN, PAPPA2, PCDH17, PCDH18, PCSK6, PDE1A, PDGFC, PDGFD, PDLIM3, PDLIM7, PFN1, PHLDA1, PHLDA2, PLAAT4, PLAC9, PLAU, PLSCR1, PLXDC1, PMEPA1, PMP22, POLR2L, POMP, POSTN, PPDPF, PPIB, PPP1CA, PPP1R10, PPP1R15A, PRXL2A, PSMA3, PSME2, PTCH1, PTGDS, PTGER2, PTGER4, PTGS1, PTN, PTX3, PXDN, RARRES2, RCSD1, RGS10, RHOC, RSPO2, S100A13, S100A16, S100A6, SCPEP1, SCUBE2, SEC61B, SELENOP, SERF2, SERTAD3, SEZ6L2, SGCE, SGK1, SH3BGRL3, SLITRK6, SMOC2, SNRPD1, SOD3, SPARC, SPARCL1, SPON2, SRPX, SRSF7, SSPN, SSR4, STMN2, STXBP6, SULF1, SUSD3, TAGLN, TAGLN2, TBXAS1, TCIM, TGFBI, THBS1, TIMM8B, TIMP1, TIMP3, TM4SF1, TMEM100, TMEM50A, TMSB10, TMT1A, TOB1, TP53I11, TPM4, TPPP3, TSHZ2, TUBA1A, TXNIP, VCAN, VEGFA, VGLL4, VMP1, VOPP1, VSTM2A, WARS1, WFDC1, WNT5A, WSB1, ZFP36L2
